Paper: PMC10290621
Source: Rummagene, which extracts columns of genes from supplementary tables. Genes are given as human symbols even where the study used another organism, and not in the table's order.

Column: 335_2022_9974_MOESM2_ESM.xlsx-FF-Jensen_diseases-FF_cluster
Caption: Supplementary file2 (XLSX 531 KB)
Genes (105): ACAP2, AIRE, ALDOA, ANKFY1, ANO6, AP4E1, ARID4B, ATN1, ATP6V1D, ATRN, BCLAF1, BRD4, C4B, CASZ1, CBL, CCND2, CCPG1, CDC42EP3, CDH13, CHD2, CHD4, CHMP2B, CLDN19, CNBP, COX6B1, CPE, CSNK1G2, CTSD, CYTIP, DBN1, DCPS, DUSP11, EMC3, ENTPD1, EPRS1, ESD, FAM53B, FBXO9, FGF12, FOSB, FOXJ3, GOT1, GRIN2B, GRM7, HNRNPAB, IL18R1, IL2RA, IL31, IL4I1, ITGB8, KCNJ3, LIN28B, LOXL1, LPIN3, LRP1, LY6E, MACROD2, MAGED1, MBD5, MFN2, NAV2, NCOA6, NUDT5, OBP2A, PCDH18, PDX1, PEX26, PIPOX, PITX3, PNMT, POLE2, POLI, PROKR1, PSPH, PTPN5, PTTG1, RAB3GAP2, RASGEF1A, RSBN1, SATB2, SCN2B, SETD2, SETD3, SH3GL2, SLC13A5, SLC5A5, SLITRK2, SNX3, SORBS2, SPOCK2, ST14, STX1A, TNNC1, TRH, TRIB2, TRIP13, TYK2, UBIAD1, UCN3, UCP1, USP38, UST, VGLL3, WNT10A, YWHAB

Column: 335_2022_9974_MOESM2_ESM.xlsx-FF-TF_gene_coocurrence-Enrichr_submissions_TF_gene_coocurrence
Caption: Supplementary file2 (XLSX 531 KB)
Genes (1702): ADAMTS17, ADAMTS19, ADAR, ADNP, ADNP2, AEBP2, AFF1, AFF3, AFF4, AHCTF1, AHDC1, AHR, AIRE, AKAP8, AKAP8L, AKNA, ALX1, ALX3, ALX4, ANAPC2, ANKZF1, APTX, AR, ARGFX, ARID2, ARID3A, ARID5B, ARNT, ARNT2, ARX, ASCL1, ASCL2, ASCL3, ASCL4, ASH1L, ATF1, ATF2, ATF3, ATF4, ATF5, ATF6, ATF7, ATMIN, ATOH1, ATOH7, ATOH8, ATXN7, BACH1, BACH2, BARHL1, BARHL2, BARX1, BARX2, BATF, BATF2, BATF3, BAZ2A, BAZ2B, BBX, BCL11A, BCL11B, BCL6, BCL6B, BCLAF1, BDP1, BMAL1, BMAL2, BMP2, BNC1, BNC2, BOLA1, BOLA3, BPNT1, BRD9, BRPF1, BSX, CAMTA1, CAMTA2, CARHSP1, CASP8AP2, CASZ1, CBFB, CBLL1, CBLL2, CBX2, CCDC71, CD36, CDC5L, CDX1, CDX2, CDX4, CEBPA, CEBPB, CEBPE, CEBPG, CEBPZ, CENPB, CENPT, CHD1, CHD2, CHD6, CHD7, CHD9, CHRAC1, CIC, CIZ1, CLOCK, COPS2, COPS3, COPS4, CPSF4, CPSF4L, CPXCR1, CREB1, CREB3, CREB3L1, CREB3L2, CREB3L3, CREB3L4, CREB5, CREBL2, CREBZF, CREM, CRX, CSDC2, CSDE1, CTCF, CTCFL, CUL1, CUL2, CUL3, CUL4A, CUL4B, CUL5, CUX1, CUX2, CXXC1, DACH1, DACH2, DBP, DBX1, DBX2, DDIT3, DEAF1, DEK, DEPDC1, DEPDC1B, DEPDC4, DEPDC5, DEPDC7, DHX34, DHX57, DLX1, DLX2, DLX3, DLX4, DLX5, DLX6, DMAP1, DMBX1, DMC1, DMRT1, DMRT2, DMRT3, DMRTA1, DMRTA2, DMRTB1, DMRTC2, DMTF1, DNAJC1, DNAJC2, DNAJC21, DOT1L, DPF1, DPF2, DPF3, DPRX, DR1, DRAP1, DRGX, DSP, DUS3L, DUSP12, DUXA, DVL1, DVL2, DVL3, DZIP1, DZIP1L, E2F1, E2F2, E2F3, E2F4, E2F5, E2F6, E2F7, E2F8, E4F1, EBF1, EBF3, EBF4, EDF1, EEA1, EGR1, EGR2, EGR3, EGR4, EHF, EIF3K, ELF2, ELF3, ELF4, ELF5, ELK3, ELK4, EMX1, EMX2, EN1, EN2, EOMES, EP400, EPAS1, ERF, ERG, ESR1, ESR2, ESRRA, ESRRB, ESRRG, ESX1, ETS1, ETS2, ETV1, ETV2, ETV3, ETV3L, ETV4, ETV5, ETV6, ETV7, EVX1, EVX2, EWSR1, EXOC2, EZH1, EZH2, FAM170A, FAM171B, FARSA, FARSB, FBN1, FBXO41, FERD3L, FEV, FEZF1, FEZF2, FGD1, FIGLA, FIZ1, FLI1, FMNL2, FOS, FOSB, FOSL1, FOSL2, FOXA1, FOXA2, FOXA3, FOXB1, FOXB2, FOXC1, FOXC2, FOXD2, FOXD3, FOXD4, FOXD4L1, FOXD4L3, FOXD4L5, FOXD4L6, FOXE1, FOXE3, FOXF1, FOXF2, FOXG1, FOXH1, FOXI1, FOXI2, FOXJ1, FOXJ2, FOXJ3, FOXK1, FOXK2, FOXL1, FOXL2, FOXM1, FOXN1, FOXN2, FOXN3, FOXN4, FOXO1, FOXO3, FOXO4, FOXO6, FOXP1, FOXP2, FOXP3, FOXP4, FOXQ1, FOXR1, FOXR2, FOXS1, GABPA, GABPB1, GATA1, GATA2, GATA3, GATA4, GATA5, GATA6, GATAD1, GATAD2A, GATAD2B, GBX1, GBX2, GCM1, GCM2, GFI1, GFI1B, GLI1, GLI2, GLI3, GLIS1, GLIS2, GLIS3, GMEB1, GMEB2, GON4L, GPATCH8, GPR155, GRHL1, GRHL2, GRHL3, GRM6, GSC, GSC2, GSX1, GSX2, GTF2E2, GTF2F1, GTF2F2, GTF2H2, GTF2IRD2, GTF2IRD2B, GTF3A, GZF1, H1-0, H1-1, H1-10, H1-2, H1-3, H1-4, H1-5, H1-6, H1-8, HAND2, HBP1, HDX, HELT, HELZ, HES1, HES2, HES3, HES4, HES5, HES6, HES7, HESX1, HEY1, HEY2, HEYL, HHEX, HIC1, HIC2, HIF1A, HIF3A, HIVEP1, HIVEP2, HIVEP3, HLF, HLX, HMBOX1, HMG20A, HMG20B, HMGA1, HMGA2, HMGB1, HMGB2, HMGB3, HMX1, HMX2, HMX3, HNF1A, HNF1B, HNF4A, HNF4G, HOMEZ, HOPX, HOXA1, HOXA10, HOXA11, HOXA13, HOXA2, HOXA3, HOXA4, HOXA5, HOXA6, HOXA7, HOXA9, HOXB1, HOXB2, HOXB3, HOXB4, HOXB5, HOXB6, HOXB7, HOXB8, HOXB9, HOXC10, HOXC11, HOXC12, HOXC13, HOXC4, HOXC5, HOXC6, HOXC8, HOXC9, HOXD1, HOXD10, HOXD11, HOXD12, HOXD13, HOXD3, HOXD4, HOXD9, HP1BP3, HSF2, HSF4, HSF5, ID1, ID2, ID3, ID4, IFI16, IKZF1, IKZF2, IKZF3, IKZF4, IKZF5, INF2, INSM1, INSM2, IRF1, IRF2, IRF3, IRF4, IRF5, IRF6, IRF7, IRF8, IRF9, IRX1, IRX2, IRX3, IRX4, IRX5, IRX6, ISL1, ISL2, ISX, JAZF1, JDP2, JRKL, JUN, JUNB, JUND, KAT5, KCMF1, KIAA1549, KIN, KLF1, KLF10, KLF11, KLF12, KLF13, KLF14, KLF15, KLF16, KLF2, KLF3, KLF4, KLF5, KLF6, KLF7, KLF8, KLF9, KNTC1, KRABD5, LARP1, LARP4, LARP6, LARP7, LBX1, LBX2, LCOR, LCORL, LEF1, LENG9, LEUTX, LGR4, LHX1, LHX2, LHX3, LHX4, LHX5, LHX6, LHX8, LHX9, LIN28B, LMX1A, LMX1B, LYL1, MACF1, MAEL, MAF, MAFA, MAFB, MAFF, MAFG, MAFK, MATR3, MAX, MAZ, MBD1, MBD2, MBD3, MBD4, MBNL1, MBNL2, MBNL3, MECP2, MEF2A, MEF2B, MEF2C, MEF2D, MEIS1, MEIS2, MEIS3, MEOX1, MEOX2, MESP1, MESP2, MET, MGA, MGMT, MIER1, MIER2, MIER3, MINK1, MITF, MIXL1, MKRN1, MKRN2, MKRN3, MKX, MLLT1, MLLT3, MLX, MLXIP, MLXIPL, MNT, MNX1, MRPL28, MRRF, MSC, MSGN1, MST1R, MSX1, MSX2, MTA1, MTA2, MTA3, MXD1, MXD3, MXD4, MXI1, MYB, MYBL1, MYBL2, MYC, MYCN, MYF5, MYF6, MYNN, MYOD1, MYOG, MYSM1, MYT1, MYT1L, MZF1, NANOG, NCOA1, NCOA2, NCOA3, NCOR1, NCOR2, NEUROD1, NEUROD2, NEUROD6, NEUROG1, NEUROG2, NEUROG3, NFAT5, NFATC1, NFATC2, NFATC3, NFATC4, NFE2, NFE2L1, NFE2L2, NFE2L3, NFIA, NFIB, NFIC, NFIL3, NFIX, NFKB1, NFKB2, NFRKB, NFX1, NFXL1, NFYA, NFYB, NFYC, NHLH1, NHLH2, NKRF, NOBOX, NOC3L, NOC4L, NOTO, NPAS1, NPAS2, NPAS3, NPAS4, NR0B1, NR0B2, NR1D1, NR1D2, NR1H2, NR1H3, NR1H4, NR1I2, NR1I3, NR2C1, NR2C2, NR2E1, NR2E3, NR2F1, NR2F2, NR2F6, NR3C1, NR3C2, NR4A1, NR4A2, NR4A3, NR5A1, NR5A2, NR6A1, NRF1, NRK, NRL, NUFIP1, NUP42, OLIG1, OLIG2, OLIG3, ONECUT1, ONECUT2, ONECUT3, OSR2, OTOP3, OTP, OTX1, OTX2, OVOL1, OVOL2, PARP12, PATZ1, PAWR, PAX1, PAX2, PAX3, PAX4, PAX5, PAX6, PAX7, PAX8, PAX9, PBRM1, PBX1, PBX2, PBX3, PBX4, PCGF6, PCSK6, PDS5B, PDX1, PGR, PHB2, PHF20, PHF21A, PHOX2A, PHOX2B, PITX1, PITX2, PITX3, PKHD1, PKHD1L1, PKNOX1, PKNOX2, PLAG1, PLAGL1, PLAGL2, PLEK, PLEK2, PLEKHA4, PLXNA1, PLXNA2, PLXNA3, PLXNA4, PLXNB1, PLXNB2, PLXNB3, PLXNC1, PLXND1, PMS1, POGK, POGZ, POLE3, POLE4, POLR2L, POU1F1, POU2F1, POU2F2, POU2F3, POU3F1, POU3F2, POU3F3, POU3F4, POU4F1, POU4F2, POU4F3, POU5F1, POU6F1, POU6F2, PPARA, PPARD, PPARG, PPP1R10, PPP1R13L, PPP2R3B, PRB3, PRB4, PRDM1, PRDM10, PRDM12, PRDM13, PRDM14, PRDM15, PRDM16, PRDM2, PRDM4, PRDM5, PRDM6, PRDM7, PRDM8, PRDM9, PREB, PRMT3, PROP1, PROX1, PROX2, PRR12, PRR3, PRRX1, PRRX2, PSMD11, PSMD12, PTF1A, RAD51, RAG1, RAPGEF3, RAPGEF4, RAPGEF5, RARA, RARB, RARG, RAX, RAX2, RBAK, RBM10, RBM20, RBM22, RBM26, RBM27, RBM5, RBM6, RBPJ, RBPJL, RC3H1, RC3H2, RCOR1, RCOR2, RCOR3, REL, RELA, RELB, RELL2, REPIN1, RERE, REST, RFX1, RFX2, RFX3, RFX4, RFX5, RFX6, RFX7, RFXANK, RGS11, RGS6, RGS7, RGS9, RHOXF1, RHOXF2, RHOXF2B, RIOK2, RLF, RNASE2, RNF113A, RNF113B, RNF114, RNF125, RNF138, RNF166, RORA, RORB, RPA4, RREB1, RUNX1, RUNX2, RUNX3, RXRA, RXRB, RXRG, SALL1, SALL2, SALL3, SALL4, SATB1, SATB2, SCAPER, SCML4, SCRT1, SCRT2, SEBOX, SEMA4A, SETBP1, SETDB1, SETDB2, SF3A2, SF3A3, SHOX, SHOX2, SHPRH, SIM1, SIM2, SIX1, SIX2, SIX3, SIX4, SIX5, SIX6, SKIL, SLC22A4, SLC2A4RG, SLC30A9, SLC39A10, SLC4A10, SMAD1, SMAD2, SMAD3, SMAD4, SMAD5, SMAD6, SMAD7, SMAD9, SMARCA1, SMARCA5, SMARCC1, SMARCC2, SMARCE1, SNAI1, SNAI2, SNAI3, SNAPC4, SOHLH1, SOHLH2, SORBS2, SOX1, SOX10, SOX11, SOX12, SOX13, SOX14, SOX15, SOX17, SOX18, SOX2, SOX21, SOX3, SOX30, SOX4, SOX5, SOX6, SOX7, SOX8, SOX9, SP1, SP100, SP110, SP140, SP2, SP3, SP4, SP5, SP6, SP7, SP8, SPDEF, SPI1, SPIB, SRCAP, SREBF1, SREBF2, SRF, SRY, SSB, SSH1, SSH2, SSH3, SSRP1, ST18, STAT1, STAT2, STAT3, STAT4, STAT5A, STAT5B, STAT6, SUZ12, TAL1, TAL2, TAX1BP1, TBR1, TBX1, TBX10, TBX15, TBX18, TBX19, TBX2, TBX20, TBX21, TBX22, TBX3, TBX4, TBX5, TBX6, TBXT, TCEAL8, TCF12, TCF15, TCF19, TCF20, TCF21, TCF23, TCF24, TCF25, TCF3, TCF4, TCF7, TCF7L1, TCF7L2, TCFL5, TEAD1, TEAD2, TEAD3, TEAD4, TEF, TERF1, TERF2, TERF2IP, TFAM, TFAP2A, TFAP2B, TFAP2C, TFAP2D, TFAP2E, TFAP4, TFCP2, TFCP2L1, TFDP1, TFDP2, TFDP3, TFE3, TFEB, TFEC, TGIF1, TGIF2, TGIF2LX, TGIF2LY, THAP1, THAP10, THAP11, THAP2, THAP3, THAP4, THAP5, THAP6, THAP7, THAP8, THAP9, THRA, THRB, TIGD2, TIGD3, TIGD4, TIGD5, TIGD6, TIGD7, TIPARP, TLX1, TLX2, TLX3, TOE1, TOX, TOX2, TOX3, TOX4, TP53, TP63, TP73, TPRX1, TRAFD1, TRERF1, TRIM23, TRIM3, TRIM32, TRIT1, TRMT1, TRPS1, TSC22D1, TSC22D2, TSC22D3, TSC22D4, TSHZ1, TSHZ2, TSHZ3, TUB, TUT1, TUT4, TUT7, TWIST1, U2AF1, U2AF1L4, UBE2K, UBP1, UBR4, UBTF, UNCX, UNK, UNKL, USF1, USF2, USP39, VAX1, VAX2, VDR, VENTX, VEZF1, VPS72, VSX1, VSX2, WDHD1, WIZ, WNT8B, WT1, XBP1, XPA, YBX1, YBX2, YEATS2, YEATS4, YOD1, YY1, YY2, ZBED1, ZBED2, ZBED3, ZBED4, ZBP1, ZBTB1, ZBTB10, ZBTB11, ZBTB12, ZBTB16, ZBTB17, ZBTB2, ZBTB20, ZBTB22, ZBTB24, ZBTB25, ZBTB26, ZBTB3, ZBTB32, ZBTB33, ZBTB34, ZBTB35, ZBTB37, ZBTB38, ZBTB39, ZBTB4, ZBTB40, ZBTB41, ZBTB43, ZBTB44, ZBTB45, ZBTB46, ZBTB47, ZBTB48, ZBTB5, ZBTB6, ZBTB7A, ZBTB7B, ZBTB7C, ZBTB9, ZC3H10, ZC3H11A, ZC3H13, ZC3H14, ZC3H15, ZC3H18, ZC3H3, ZC3H4, ZC3H6, ZC3H7A, ZC3H7B, ZC3H8, ZC3HAV1, ZDHHC11, ZDHHC19, ZEB1, ZEB2, ZFAT, ZFHX2, ZFHX3, ZFHX4, ZFP1, ZFP14, ZFP2, ZFP28, ZFP3, ZFP30, ZFP36, ZFP36L1, ZFP36L2, ZFP37, ZFP41, ZFP42, ZFP57, ZFP62, ZFP64, ZFP82, ZFP90, ZFP91, ZFP92, ZFPM1, ZFPM2, ZFR, ZFR2, ZFX, ZFY, ZFYVE26, ZGPAT, ZHX1, ZHX2, ZHX3, ZIC1, ZIC2, ZIC3, ZIC4, ZIC5, ZIK1, ZIM2, ZIM3, ZKSCAN1, ZKSCAN2, ZKSCAN3, ZKSCAN4, ZKSCAN5, ZMAT1, ZMAT2, ZMAT3, ZMAT4, ZMAT5, ZNF10, ZNF100, ZNF101, ZNF107, ZNF114, ZNF117, ZNF12, ZNF121, ZNF124, ZNF132, ZNF133, ZNF134, ZNF135, ZNF136, ZNF138, ZNF14, ZNF140, ZNF141, ZNF142, ZNF143, ZNF146, ZNF148, ZNF154, ZNF155, ZNF157, ZNF16, ZNF160, ZNF165, ZNF169, ZNF17, ZNF174, ZNF175, ZNF177, ZNF18, ZNF180, ZNF181, ZNF182, ZNF184, ZNF189, ZNF19, ZNF195, ZNF197, ZNF2, ZNF20, ZNF200, ZNF202, ZNF205, ZNF207, ZNF208, ZNF211, ZNF212, ZNF213, ZNF214, ZNF215, ZNF217, ZNF219, ZNF22, ZNF221, ZNF222, ZNF223, ZNF224, ZNF226, ZNF227, ZNF229, ZNF23, ZNF230, ZNF232, ZNF233, ZNF234, ZNF235, ZNF236, ZNF239, ZNF24, ZNF248, ZNF25, ZNF250, ZNF251, ZNF253, ZNF254, ZNF256, ZNF257, ZNF26, ZNF260, ZNF263, ZNF264, ZNF266, ZNF267, ZNF268, ZNF273, ZNF274, ZNF275, ZNF276, ZNF277, ZNF28, ZNF280A, ZNF280B, ZNF280C, ZNF280D, ZNF281, ZNF282, ZNF283, ZNF284, ZNF286A, ZNF287, ZNF292, ZNF296, ZNF3, ZNF30, ZNF300, ZNF302, ZNF304, ZNF311, ZNF316, ZNF317, ZNF318, ZNF319, ZNF32, ZNF320, ZNF324, ZNF326, ZNF329, ZNF331, ZNF333, ZNF334, ZNF335, ZNF337, ZNF33A, ZNF33B, ZNF34, ZNF341, ZNF343, ZNF345, ZNF346, ZNF347, ZNF35, ZNF354A, ZNF354B, ZNF354C, ZNF358, ZNF362, ZNF365, ZNF366, ZNF367, ZNF37A, ZNF382, ZNF383, ZNF384, ZNF385A, ZNF385B, ZNF385C, ZNF385D, ZNF391, ZNF394, ZNF395, ZNF396, ZNF398, ZNF404, ZNF407, ZNF408, ZNF41, ZNF410, ZNF414, ZNF415, ZNF416, ZNF417, ZNF418, ZNF419, ZNF420, ZNF423, ZNF425, ZNF426, ZNF428, ZNF429, ZNF43, ZNF430, ZNF431, ZNF432, ZNF433, ZNF436, ZNF438, ZNF439, ZNF44, ZNF440, ZNF441, ZNF442, ZNF443, ZNF444, ZNF445, ZNF446, ZNF449, ZNF45, ZNF451, ZNF454, ZNF460, ZNF461, ZNF462, ZNF467, ZNF468, ZNF471, ZNF473, ZNF474, ZNF479, ZNF48, ZNF480, ZNF483, ZNF484, ZNF485, ZNF486, ZNF487, ZNF488, ZNF490, ZNF491, ZNF493, ZNF496, ZNF497, ZNF500, ZNF501, ZNF502, ZNF503, ZNF506, ZNF507, ZNF510, ZNF511, ZNF512, ZNF512B, ZNF513, ZNF514, ZNF516, ZNF517, ZNF518A, ZNF518B, ZNF519, ZNF521, ZNF524, ZNF526, ZNF527, ZNF528, ZNF529, ZNF530, ZNF532, ZNF536, ZNF540, ZNF541, ZNF543, ZNF544, ZNF546, ZNF547, ZNF548, ZNF549, ZNF550, ZNF551, ZNF552, ZNF554, ZNF555, ZNF556, ZNF557, ZNF558, ZNF559, ZNF560, ZNF561, ZNF562, ZNF563, ZNF564, ZNF565, ZNF566, ZNF567, ZNF568, ZNF569, ZNF57, ZNF570, ZNF571, ZNF572, ZNF573, ZNF574, ZNF575, ZNF576, ZNF577, ZNF578, ZNF579, ZNF580, ZNF581, ZNF582, ZNF583, ZNF584, ZNF585A, ZNF585B, ZNF586, ZNF587, ZNF589, ZNF592, ZNF593, ZNF594, ZNF596, ZNF597, ZNF598, ZNF599, ZNF600, ZNF605, ZNF606, ZNF607, ZNF608, ZNF609, ZNF610, ZNF611, ZNF613, ZNF615, ZNF616, ZNF618, ZNF619, ZNF620, ZNF621, ZNF622, ZNF623, ZNF624, ZNF625, ZNF626, ZNF627, ZNF628, ZNF629, ZNF638, ZNF639, ZNF641, ZNF644, ZNF646, ZNF648, ZNF649, ZNF652, ZNF653, ZNF654, ZNF655, ZNF658, ZNF660, ZNF662, ZNF664, ZNF665, ZNF667, ZNF668, ZNF669, ZNF670, ZNF671, ZNF672, ZNF674, ZNF675, ZNF676, ZNF677, ZNF678, ZNF679, ZNF680, ZNF681, ZNF682, ZNF683, ZNF684, ZNF687, ZNF688, ZNF689, ZNF69, ZNF691, ZNF692, ZNF695, ZNF696, ZNF697, ZNF699, ZNF7, ZNF70, ZNF700, ZNF701, ZNF703, ZNF704, ZNF705A, ZNF705D, ZNF706, ZNF707, ZNF708, ZNF709, ZNF71, ZNF710, ZNF711, ZNF713, ZNF714, ZNF716, ZNF717, ZNF718, ZNF721, ZNF738, ZNF74, ZNF740, ZNF746, ZNF747, ZNF749, ZNF750, ZNF75A, ZNF75D, ZNF76, ZNF761, ZNF763, ZNF764, ZNF765, ZNF766, ZNF768, ZNF77, ZNF770, ZNF771, ZNF772, ZNF773, ZNF774, ZNF775, ZNF776, ZNF777, ZNF778, ZNF780A, ZNF780B, ZNF782, ZNF783, ZNF784, ZNF786, ZNF787, ZNF789, ZNF79, ZNF790, ZNF791, ZNF792, ZNF793, ZNF799, ZNF8, ZNF80, ZNF800, ZNF804A, ZNF804B, ZNF805, ZNF808, ZNF81, ZNF821, ZNF823, ZNF827, ZNF829, ZNF83, ZNF830, ZNF831, ZNF835, ZNF836, ZNF837, ZNF839, ZNF84, ZNF841, ZNF843, ZNF845, ZNF846, ZNF85, ZNF875, ZNF90, ZNF91, ZNF92, ZNF93, ZNF98, ZNF99, ZNFX1, ZRSR2, ZSCAN1, ZSCAN10, ZSCAN12, ZSCAN16, ZSCAN18, ZSCAN2, ZSCAN20, ZSCAN21, ZSCAN22, ZSCAN23, ZSCAN29, ZSCAN4, ZSCAN5A, ZSCAN5B, ZSCAN5C, ZUP1, ZXDA, ZXDB, ZXDC, ZZZ3

Column: 335_2022_9974_MOESM2_ESM.xlsx-FB-TF_gene_cooccurence-Enrichr_submissions_TF_gene_coocurrence
Caption: Supplementary file2 (XLSX 531 KB)
Genes (1658): ADAMTS17, ADAMTS19, ADAR, ADNP, ADNP2, AEBP2, AFF1, AFF3, AFF4, AHCTF1, AHDC1, AHR, AIRE, AKAP8, AKAP8L, AKNA, ALX1, ALX3, ALX4, ANAPC2, ANKZF1, APTX, AR, ARGFX, ARID2, ARID3A, ARID5B, ARNT, ARNT2, ARX, ASCL1, ASCL2, ASCL3, ASCL4, ASH1L, ATF1, ATF2, ATF3, ATF4, ATF5, ATF6, ATF7, ATMIN, ATOH1, ATOH7, ATOH8, ATXN7, BACH1, BACH2, BARHL1, BARHL2, BARX1, BARX2, BATF, BATF2, BATF3, BAZ2A, BAZ2B, BBX, BCL11A, BCL11B, BCL6, BCL6B, BDP1, BMAL1, BMAL2, BMP2, BNC1, BNC2, BOLA1, BOLA3, BPNT1, BRD9, BRPF1, BSX, CAMTA1, CAMTA2, CARHSP1, CASP8AP2, CASZ1, CBFB, CBLL1, CBLL2, CBX2, CCDC71, CD36, CDX1, CDX2, CDX4, CEBPA, CEBPB, CEBPE, CEBPG, CEBPZ, CENPB, CENPT, CHD1, CHD2, CHD6, CHD7, CHD9, CHRAC1, CIC, CIZ1, CLOCK, CPSF4, CPSF4L, CPXCR1, CREB1, CREB3, CREB3L1, CREB3L2, CREB3L3, CREB3L4, CREB5, CREBL2, CREBZF, CREM, CRX, CSDC2, CSDE1, CTCF, CTCFL, CUL2, CUL3, CUL4B, CUL5, CUX1, CUX2, CXXC1, DACH1, DACH2, DBP, DBX1, DBX2, DDIT3, DEAF1, DEK, DEPDC1, DEPDC1B, DEPDC4, DEPDC5, DEPDC7, DHX34, DHX57, DLX1, DLX2, DLX3, DLX4, DLX5, DLX6, DMAP1, DMBX1, DMC1, DMRT1, DMRT2, DMRT3, DMRTA1, DMRTA2, DMRTB1, DMRTC2, DMTF1, DNAJC1, DNAJC2, DNAJC21, DOT1L, DPF1, DPF3, DPRX, DR1, DRGX, DSP, DUS3L, DUSP12, DUXA, DVL1, DVL2, DVL3, DZIP1, DZIP1L, E2F1, E2F2, E2F3, E2F4, E2F5, E2F6, E2F7, E2F8, EBF1, EBF3, EBF4, EDF1, EEA1, EGR1, EGR2, EGR3, EGR4, EHF, EIF3K, ELF2, ELF3, ELF4, ELF5, ELK3, ELK4, EMX1, EMX2, EN1, EN2, EOMES, EP400, EPAS1, ERF, ERG, ESR1, ESR2, ESRRA, ESRRB, ESRRG, ESX1, ETS1, ETS2, ETV1, ETV2, ETV3, ETV3L, ETV4, ETV5, ETV6, ETV7, EVX1, EVX2, EXOC2, EZH1, EZH2, FAM170A, FAM171B, FARSB, FBN1, FERD3L, FEV, FEZF1, FEZF2, FGD1, FIGLA, FIZ1, FLI1, FMNL2, FOS, FOSB, FOSL1, FOSL2, FOXA1, FOXA2, FOXA3, FOXB1, FOXB2, FOXC1, FOXC2, FOXD2, FOXD3, FOXD4, FOXD4L1, FOXD4L3, FOXD4L5, FOXD4L6, FOXE1, FOXE3, FOXF1, FOXF2, FOXG1, FOXH1, FOXI1, FOXI2, FOXJ1, FOXJ2, FOXJ3, FOXK1, FOXK2, FOXL1, FOXL2, FOXM1, FOXN1, FOXN2, FOXN3, FOXN4, FOXO1, FOXO3, FOXO4, FOXO6, FOXP1, FOXP2, FOXP3, FOXP4, FOXQ1, FOXR1, FOXR2, FOXS1, GABPA, GABPB1, GATA1, GATA2, GATA3, GATA4, GATA5, GATA6, GATAD1, GATAD2B, GBX1, GBX2, GCM1, GCM2, GFI1, GLI1, GLI2, GLI3, GLIS1, GLIS2, GLIS3, GMEB1, GMEB2, GON4L, GPATCH8, GPR155, GRHL1, GRHL2, GRHL3, GRM6, GSC, GSC2, GSX1, GSX2, GTF2E2, GTF2F1, GTF2F2, GTF2H2, GTF2IRD2, GTF2IRD2B, GTF3A, GZF1, H1-0, H1-1, H1-10, H1-2, H1-3, H1-4, H1-5, H1-6, H1-8, HAND1, HAND2, HBP1, HDX, HELT, HELZ, HES1, HES2, HES3, HES4, HES5, HES6, HES7, HESX1, HEY1, HEY2, HEYL, HHEX, HIC1, HIC2, HIF1A, HIF3A, HIVEP1, HIVEP2, HIVEP3, HLF, HLX, HMBOX1, HMG20A, HMG20B, HMGA1, HMGA2, HMGB1, HMGB2, HMGB3, HMGB4, HMX1, HMX2, HMX3, HNF1A, HNF1B, HNF4A, HNF4G, HOMEZ, HOPX, HOXA1, HOXA10, HOXA11, HOXA13, HOXA2, HOXA3, HOXA4, HOXA5, HOXA6, HOXA7, HOXA9, HOXB1, HOXB13, HOXB2, HOXB3, HOXB4, HOXB5, HOXB6, HOXB7, HOXB8, HOXB9, HOXC10, HOXC11, HOXC12, HOXC13, HOXC4, HOXC5, HOXC6, HOXC8, HOXC9, HOXD1, HOXD10, HOXD11, HOXD12, HOXD13, HOXD3, HOXD4, HOXD8, HOXD9, HSF2, HSF4, HSF5, ID1, ID2, ID3, ID4, IFI16, IKZF1, IKZF2, IKZF3, IKZF4, IKZF5, INF2, INSM1, INSM2, IRF1, IRF2, IRF3, IRF4, IRF5, IRF6, IRF7, IRF8, IRF9, IRX1, IRX2, IRX3, IRX4, IRX5, IRX6, ISL1, ISL2, ISX, JAZF1, JDP2, JRKL, JUN, JUNB, JUND, KAT5, KCMF1, KIAA1549, KIN, KLF1, KLF10, KLF11, KLF12, KLF13, KLF14, KLF15, KLF16, KLF17, KLF2, KLF3, KLF4, KLF5, KLF6, KLF7, KLF8, KLF9, KNTC1, KRABD5, LARP4, LARP6, LBX1, LBX2, LCOR, LCORL, LEF1, LENG9, LEUTX, LGR4, LHX1, LHX2, LHX3, LHX4, LHX5, LHX6, LHX8, LHX9, LIN28B, LMX1A, LMX1B, LYL1, MACF1, MAEL, MAF, MAFA, MAFB, MAFF, MAFG, MAFK, MAX, MAZ, MBD1, MBD2, MBD3, MBD4, MBNL1, MBNL2, MBNL3, MECP2, MEF2A, MEF2B, MEF2C, MEF2D, MEIS1, MEIS2, MEIS3, MEOX1, MEOX2, MESP1, MESP2, MET, MGA, MGMT, MIER1, MIER2, MIER3, MINK1, MITF, MIXL1, MKRN1, MKRN2, MKRN3, MKX, MLLT1, MLLT3, MLXIP, MLXIPL, MNT, MNX1, MRPL28, MRRF, MSC, MSGN1, MST1R, MSX1, MSX2, MTA1, MTA2, MTA3, MXD1, MXD3, MXD4, MXI1, MYB, MYBL1, MYBL2, MYC, MYCN, MYF5, MYF6, MYNN, MYOD1, MYOG, MYSM1, MYT1, MYT1L, MZF1, NANOG, NCOA1, NCOA2, NCOA3, NCOR1, NCOR2, NEUROD1, NEUROD4, NEUROD6, NEUROG1, NEUROG2, NEUROG3, NFAT5, NFATC1, NFATC2, NFATC3, NFATC4, NFE2, NFE2L1, NFE2L2, NFE2L3, NFIA, NFIB, NFIC, NFIL3, NFIX, NFKB1, NFKB2, NFRKB, NFX1, NFXL1, NFYA, NFYB, NFYC, NHLH1, NHLH2, NKRF, NOBOX, NOC3L, NOC4L, NOTO, NPAS1, NPAS2, NPAS3, NPAS4, NR0B1, NR0B2, NR1D1, NR1D2, NR1H2, NR1H3, NR1H4, NR1I2, NR1I3, NR2C1, NR2C2, NR2E1, NR2E3, NR2F1, NR2F2, NR2F6, NR3C1, NR3C2, NR4A1, NR4A2, NR4A3, NR5A1, NR5A2, NR6A1, NRF1, NRK, NRL, NUFIP1, NUP42, OLIG1, OLIG2, OLIG3, ONECUT1, ONECUT2, ONECUT3, OSR2, OTOP3, OTP, OTX1, OTX2, OVOL1, OVOL2, PARP12, PATZ1, PAWR, PAX1, PAX2, PAX3, PAX4, PAX5, PAX6, PAX7, PAX8, PAX9, PBRM1, PBX1, PBX2, PBX3, PBX4, PCGF6, PCSK6, PDS5B, PDX1, PGR, PHB2, PHF20, PHF21A, PHOX2A, PHOX2B, PITX1, PITX2, PITX3, PKHD1, PKHD1L1, PKNOX1, PKNOX2, PLAG1, PLAGL1, PLAGL2, PLEK, PLEK2, PLEKHA4, PLXNA1, PLXNA2, PLXNA3, PLXNA4, PLXNB1, PLXNB2, PLXNB3, PLXNC1, PLXND1, PMS1, POGK, POGZ, POLE3, POLE4, POLR2L, POU1F1, POU2F1, POU2F2, POU2F3, POU3F1, POU3F2, POU3F3, POU4F1, POU4F2, POU4F3, POU5F1, POU6F1, POU6F2, PPARA, PPARD, PPARG, PPP1R10, PPP1R13L, PPP2R3B, PRB3, PRB4, PRDM1, PRDM10, PRDM12, PRDM13, PRDM14, PRDM15, PRDM16, PRDM2, PRDM4, PRDM5, PRDM6, PRDM7, PRDM8, PRDM9, PREB, PRMT3, PROP1, PROX1, PROX2, PRR12, PRR3, PRRX1, PRRX2, PSMD11, PTF1A, RAD51, RAG1, RAPGEF3, RAPGEF4, RAPGEF5, RARA, RARB, RARG, RAX, RAX2, RBAK, RBM20, RBM26, RBM27, RBM5, RBM6, RBPJ, RBPJL, RC3H1, RC3H2, RCOR1, RCOR2, RCOR3, REL, RELA, RELB, RELL2, REPIN1, RERE, REST, RFX1, RFX2, RFX3, RFX4, RFX5, RFX6, RFX7, RFXANK, RGS11, RGS6, RGS7, RGS9, RHOXF1, RHOXF2, RHOXF2B, RIOK2, RLF, RNASE2, RNF113A, RNF113B, RNF114, RNF125, RNF138, RNF166, RORA, RORB, RORC, RPA4, RREB1, RUNX1, RUNX2, RUNX3, RXRA, RXRB, RXRG, SALL1, SALL2, SALL3, SALL4, SATB1, SATB2, SCAPER, SCML4, SCRT1, SCRT2, SEBOX, SEMA4A, SETBP1, SETDB1, SETDB2, SF3A3, SHOX, SHOX2, SHPRH, SIM1, SIM2, SIX1, SIX2, SIX3, SIX4, SIX5, SIX6, SKIL, SLC22A4, SLC2A4RG, SLC30A9, SLC39A10, SLC4A10, SMAD1, SMAD2, SMAD3, SMAD4, SMAD5, SMAD6, SMAD7, SMAD9, SMARCA1, SMARCC1, SMARCC2, SNAI1, SNAI2, SNAI3, SNAPC4, SOHLH1, SOHLH2, SORBS2, SOX1, SOX10, SOX11, SOX12, SOX13, SOX14, SOX15, SOX17, SOX18, SOX2, SOX21, SOX3, SOX30, SOX4, SOX5, SOX6, SOX7, SOX8, SOX9, SP1, SP100, SP110, SP140, SP2, SP3, SP4, SP5, SP6, SP7, SP8, SPDEF, SPI1, SPIB, SPIC, SRCAP, SREBF1, SREBF2, SRF, SRY, SSB, SSH1, SSH2, SSH3, SSRP1, ST18, STAT1, STAT2, STAT3, STAT4, STAT5A, STAT5B, STAT6, SUZ12, TAL1, TAL2, TAX1BP1, TBX1, TBX10, TBX15, TBX18, TBX19, TBX2, TBX20, TBX21, TBX22, TBX3, TBX4, TBX5, TBX6, TBXT, TCEAL8, TCF12, TCF15, TCF19, TCF20, TCF21, TCF23, TCF24, TCF3, TCF4, TCF7, TCF7L1, TCF7L2, TCFL5, TEAD1, TEAD2, TEAD3, TEAD4, TEF, TERF1, TERF2, TERF2IP, TFAM, TFAP2A, TFAP2B, TFAP2C, TFAP2D, TFAP2E, TFAP4, TFCP2, TFCP2L1, TFDP1, TFDP2, TFDP3, TFE3, TFEB, TFEC, TGIF1, TGIF2, TGIF2LX, TGIF2LY, THAP1, THAP10, THAP11, THAP2, THAP3, THAP4, THAP5, THAP6, THAP7, THAP8, THAP9, THRA, THRB, TIGD2, TIGD3, TIGD4, TIGD5, TIGD6, TIGD7, TIPARP, TLX1, TLX2, TLX3, TOE1, TOX, TOX2, TOX3, TOX4, TP53, TP63, TP73, TPRX1, TRAFD1, TRERF1, TRIM23, TRIM3, TRIM32, TRIT1, TRMT1, TRPS1, TSC22D1, TSC22D2, TSC22D3, TSC22D4, TSHZ1, TSHZ2, TSHZ3, TUB, TUT1, TUT4, TUT7, TWIST1, U2AF1, U2AF1L4, UBP1, UBR4, UNCX, UNK, UNKL, USF1, USF2, USP39, VAX1, VAX2, VDR, VENTX, VEZF1, VPS72, VSX1, VSX2, WDHD1, WNT8B, WT1, XBP1, XPA, YBX1, YBX2, YEATS2, YEATS4, YOD1, YY1, YY2, ZBED1, ZBED2, ZBED3, ZBED4, ZBP1, ZBTB1, ZBTB10, ZBTB11, ZBTB12, ZBTB16, ZBTB17, ZBTB2, ZBTB20, ZBTB22, ZBTB24, ZBTB25, ZBTB26, ZBTB3, ZBTB32, ZBTB33, ZBTB34, ZBTB35, ZBTB37, ZBTB38, ZBTB39, ZBTB4, ZBTB40, ZBTB41, ZBTB43, ZBTB44, ZBTB45, ZBTB46, ZBTB47, ZBTB48, ZBTB5, ZBTB6, ZBTB7A, ZBTB7B, ZBTB7C, ZBTB9, ZC3H10, ZC3H11A, ZC3H13, ZC3H14, ZC3H15, ZC3H3, ZC3H4, ZC3H6, ZC3H7A, ZC3H7B, ZC3H8, ZC3HAV1, ZDHHC11, ZDHHC19, ZEB1, ZEB2, ZFAT, ZFHX2, ZFHX3, ZFHX4, ZFP1, ZFP14, ZFP2, ZFP28, ZFP3, ZFP30, ZFP36, ZFP36L1, ZFP36L2, ZFP37, ZFP41, ZFP42, ZFP57, ZFP62, ZFP64, ZFP82, ZFP90, ZFP91, ZFP92, ZFPM1, ZFPM2, ZFR, ZFR2, ZFX, ZFY, ZFYVE26, ZGPAT, ZHX1, ZHX2, ZHX3, ZIC1, ZIC2, ZIC3, ZIC4, ZIC5, ZIK1, ZIM2, ZIM3, ZKSCAN1, ZKSCAN2, ZKSCAN3, ZKSCAN4, ZKSCAN5, ZMAT1, ZMAT2, ZMAT3, ZMAT4, ZNF100, ZNF101, ZNF107, ZNF114, ZNF117, ZNF12, ZNF121, ZNF124, ZNF133, ZNF134, ZNF135, ZNF136, ZNF138, ZNF14, ZNF140, ZNF141, ZNF143, ZNF146, ZNF148, ZNF154, ZNF157, ZNF16, ZNF160, ZNF165, ZNF169, ZNF17, ZNF174, ZNF175, ZNF177, ZNF18, ZNF180, ZNF181, ZNF182, ZNF184, ZNF189, ZNF19, ZNF195, ZNF197, ZNF2, ZNF20, ZNF200, ZNF202, ZNF205, ZNF208, ZNF211, ZNF212, ZNF213, ZNF214, ZNF215, ZNF217, ZNF219, ZNF22, ZNF221, ZNF222, ZNF223, ZNF224, ZNF226, ZNF227, ZNF229, ZNF23, ZNF230, ZNF232, ZNF233, ZNF234, ZNF235, ZNF236, ZNF239, ZNF24, ZNF248, ZNF25, ZNF250, ZNF251, ZNF253, ZNF254, ZNF256, ZNF257, ZNF26, ZNF260, ZNF263, ZNF264, ZNF266, ZNF267, ZNF268, ZNF273, ZNF274, ZNF275, ZNF276, ZNF277, ZNF28, ZNF280A, ZNF280B, ZNF280C, ZNF280D, ZNF281, ZNF282, ZNF283, ZNF284, ZNF286A, ZNF287, ZNF292, ZNF296, ZNF3, ZNF30, ZNF300, ZNF302, ZNF304, ZNF311, ZNF316, ZNF317, ZNF318, ZNF319, ZNF32, ZNF320, ZNF324, ZNF326, ZNF329, ZNF331, ZNF333, ZNF334, ZNF335, ZNF337, ZNF33A, ZNF33B, ZNF34, ZNF341, ZNF343, ZNF345, ZNF346, ZNF347, ZNF35, ZNF350, ZNF354A, ZNF354B, ZNF354C, ZNF358, ZNF362, ZNF365, ZNF366, ZNF367, ZNF37A, ZNF382, ZNF383, ZNF385A, ZNF385B, ZNF385C, ZNF385D, ZNF391, ZNF394, ZNF395, ZNF396, ZNF398, ZNF404, ZNF407, ZNF41, ZNF410, ZNF414, ZNF415, ZNF416, ZNF417, ZNF418, ZNF419, ZNF420, ZNF423, ZNF425, ZNF426, ZNF428, ZNF43, ZNF430, ZNF431, ZNF432, ZNF433, ZNF436, ZNF438, ZNF439, ZNF44, ZNF440, ZNF441, ZNF442, ZNF443, ZNF444, ZNF445, ZNF446, ZNF449, ZNF45, ZNF451, ZNF454, ZNF460, ZNF461, ZNF462, ZNF467, ZNF468, ZNF470, ZNF471, ZNF473, ZNF474, ZNF479, ZNF480, ZNF483, ZNF484, ZNF486, ZNF487, ZNF488, ZNF490, ZNF493, ZNF496, ZNF497, ZNF500, ZNF501, ZNF502, ZNF503, ZNF506, ZNF507, ZNF510, ZNF511, ZNF512, ZNF512B, ZNF513, ZNF514, ZNF516, ZNF517, ZNF518A, ZNF518B, ZNF519, ZNF521, ZNF526, ZNF527, ZNF528, ZNF529, ZNF530, ZNF532, ZNF536, ZNF540, ZNF541, ZNF543, ZNF544, ZNF546, ZNF547, ZNF548, ZNF549, ZNF550, ZNF551, ZNF552, ZNF554, ZNF556, ZNF557, ZNF558, ZNF559, ZNF560, ZNF561, ZNF562, ZNF563, ZNF564, ZNF565, ZNF566, ZNF567, ZNF568, ZNF569, ZNF57, ZNF570, ZNF571, ZNF572, ZNF573, ZNF574, ZNF575, ZNF576, ZNF577, ZNF578, ZNF579, ZNF580, ZNF581, ZNF582, ZNF583, ZNF584, ZNF585A, ZNF585B, ZNF586, ZNF587, ZNF589, ZNF592, ZNF593, ZNF594, ZNF595, ZNF596, ZNF597, ZNF598, ZNF599, ZNF600, ZNF605, ZNF606, ZNF607, ZNF608, ZNF609, ZNF610, ZNF611, ZNF613, ZNF615, ZNF616, ZNF618, ZNF619, ZNF620, ZNF621, ZNF623, ZNF624, ZNF625, ZNF626, ZNF627, ZNF628, ZNF629, ZNF638, ZNF639, ZNF641, ZNF644, ZNF646, ZNF648, ZNF649, ZNF652, ZNF654, ZNF655, ZNF658, ZNF660, ZNF662, ZNF664, ZNF665, ZNF667, ZNF669, ZNF670, ZNF671, ZNF672, ZNF674, ZNF675, ZNF676, ZNF677, ZNF678, ZNF679, ZNF680, ZNF681, ZNF682, ZNF683, ZNF684, ZNF687, ZNF688, ZNF689, ZNF69, ZNF691, ZNF692, ZNF695, ZNF696, ZNF697, ZNF699, ZNF7, ZNF70, ZNF700, ZNF701, ZNF703, ZNF704, ZNF705A, ZNF705D, ZNF706, ZNF707, ZNF708, ZNF709, ZNF710, ZNF711, ZNF713, ZNF714, ZNF716, ZNF717, ZNF718, ZNF721, ZNF738, ZNF740, ZNF746, ZNF747, ZNF749, ZNF750, ZNF75A, ZNF75D, ZNF76, ZNF761, ZNF763, ZNF764, ZNF765, ZNF766, ZNF768, ZNF77, ZNF770, ZNF771, ZNF772, ZNF773, ZNF774, ZNF775, ZNF776, ZNF777, ZNF778, ZNF780A, ZNF780B, ZNF782, ZNF783, ZNF784, ZNF786, ZNF789, ZNF79, ZNF790, ZNF791, ZNF792, ZNF793, ZNF799, ZNF8, ZNF80, ZNF800, ZNF804A, ZNF804B, ZNF805, ZNF808, ZNF81, ZNF821, ZNF823, ZNF827, ZNF829, ZNF83, ZNF830, ZNF831, ZNF835, ZNF836, ZNF837, ZNF839, ZNF84, ZNF841, ZNF843, ZNF845, ZNF846, ZNF85, ZNF875, ZNF90, ZNF91, ZNF93, ZNF98, ZNF99, ZNFX1, ZRSR2, ZSCAN1, ZSCAN10, ZSCAN12, ZSCAN16, ZSCAN18, ZSCAN2, ZSCAN20, ZSCAN21, ZSCAN22, ZSCAN23, ZSCAN29, ZSCAN4, ZSCAN5A, ZSCAN5B, ZSCAN5C, ZUP1, ZXDA, ZXDB, ZXDC, ZZZ3

Column: 335_2022_9974_MOESM2_ESM.xlsx-FB-_Jensen_diseases-Unnamed_5
Caption: Supplementary file2 (XLSX 531 KB)
Genes (107): ABCA7, ABCG2, AHSG, AMDHD1, ATP2C2, BBOX1, CACNB2, CBLN3, CBX4, CD300E, CDK2AP2, CECR2, CIB2, CLCNKB, COG7, COL1A2, CYP27A1, CYP27B1, CYP2U1, DMP1, DNAJC5B, DNAJC9, DNAL4, DST, ERG, EVL, EXPH5, FAM161A, FBLIM1, FNBP1, FNDC3B, GATM, GCSH, GHRH, GNA13, GP2, HEXB, HTRA4, HYLS1, IFT81, IGFBP3, IL33, ITGA2, ITGA8, KLHL27, KMO, KNTC1, LAPTM4A, LDB3, LEP, MAP3K13, MME, MPZ, MRGPRD, MYL2, NDRG1, NDUFA8, NHS, NOX4, NR1D1, OSTF1, PAX7, PDE6B, PEPD, PHF19, PHLDB1, PIGO, PKHD1L1, PLA2G10, PLCB4, PLOD1, POU2F3, PPP1R3A, PPP2R5C, RAB32, REST, RFXANK, RNASE9, RNF144B, RPL32, RPS6KA1, RWDD3, SCARB1, SCARB2, SFXN1, SLC7A2, SLC7A7, SLC8A3, SLC9A3, SMO, SRPRB, SST, STK36, SUFU, SYCP3, SYNRG, TCF19, TFEB, THG1L, TNFRSF17, TNFSF18, TOX, TRIM55, TYMS, UCK2, UNC45A, VAX1
